Paper: PMC12195251
Gene lists read by software from the paper's tables and supplementary files (Rummagene). Names were converted to human gene symbols, whatever the organism studied; row order is not kept.

Column: microorganisms-13-01262.nxml-Table_4-Index
Genes (5): MCAT, SERPINA1, CRAT, POMT1, CAT
